Paper: PMC12672347
Gene lists read by software from the paper's tables and supplementary files (Rummagene). Names were converted to human gene symbols, whatever the organism studied; row order is not kept.

Column: Table1.xlsx-S1a_WGCNA_Pink_Module-Gene
Genes (51): ANXA1, ARL8B, ATP8B4, AZIN1, BPI, CEBPZOS, CHCHD7, CLEC5A, CLINT1, DHCR7, EML4, ENPP4, FSD1L, GK5, GPI, GPR68, GYS1, HP, ICA1, LCN2, LDHA, LTB, LTF, MAFG, MAPK6, MIDEAS, MMP8, MOSPD3, MTDH, NKG7, NLK, NRAS, OLFM4, PCMT1, PDE4D, PDSS1, PSMD12, PTPN22, RAB6A, RETN, RPS6KA5, SCFD1, SFXN1, SLC28A3, SMPDL3A, STOM, TCN1, UBA6, UGCG, VSTM1, ZDHHC3

Column: Table1.xlsx-S1b_WGCNA_Brown_Module-Gene
Genes (448): A4GALT, ABCB10, ABCC4, ABCG2, ACHE, ACKR1, ACP1, ADD1, ADIPOR1, AHSP, AIDA, AKAP7, AKR1E2, AKT1S1, AKT2, ALAS2, ALDH5A1, AMFR, ANK1, ANKH, ANKRD17, ANKRD9, ANP32B, AP2A1, AP2M1, AP2S1, AQP1, ARHGEF12, ARHGEF37, ARL4A, ASCC2, ASH2L, ATG9A, ATP1B2, ATP5F1E, B4GALT3, BABAM1, BAG1, BAG6, BBOF1, BCAM, BCL2L1, BCL2L13, BLVRB, BMP2K, BNIP3L, BPGM, BRD4, BSG, BTF3, C1orf116, C9orf78, CA1, CA2, CAPN5, CAPRIN2, CARM1, CASTOR2, CCDC15, CCDC18, CCNI, CCS, CDC27, CDC34, CDC42BPA, CDH1, CDIPT, CDK8, CDKL1, CDYL, CISD2, CIZ1, CLEC16A, CLIC2, CMAS, CNPPD1, COPS3, COX6B1, CR1L, CRAT, CRTC2, CSDE1, CSPP1, CTNNAL1, CTSB, CTSE, CUL4A, CYB5R3, DAP, DCAF11, DCAF12, DCAF6, DCUN1D1, DENND4A, DMTN, DNAJA4, DNAJB2, DNAJC6, DPCD, DPM2, DYNLL2, DYRK1B, DYRK3, E2F2, E2F4, ECSIT, EIF1, EIF1B, EIF2AK1, EIF4EBP2, ELOB, ELOF1, EMC3, ENTPD5, EPB41, EPB42, EPOR, ERMAP, ESPN, FAM117A, FAM20B, FAXDC2, FBXO7, FBXW7, FCHO2, FECH, FHDC1, FIP1L1, FIS1, FKBP1B, FKBP8, FLACC1, FOXJ2, FOXO3, FOXO4, FRMD4A, FTL, FUNDC2, FZR1, GAB1, GABARAPL2, GALNT5, GATA1, GCAT, GCLC, GET3, GFUS, GID4, GID8, GLRX5, GMPR, GNA12, GNAS, GPR146, GPX1, GPX4, GSE1, GSK3A, GSPT1, GUCD1, GUK1, GYPA, GYPB, GYPC, GYPE, HACD1, HAGH, HBA1, HBA2, HBB, HBD, HBM, HDAC6, HDGF, HEBP1, HECTD4, HEMGN, HEPACAM2, HK1, HMBS, HPS1, HSF1, IFIT1B, IGF2, IGF2BP2, IL40, INPP5K, ISCA1, ISCU, ITLN1, ITSN1, JAZF1, JUND, KANK2, KAT2B, KEL, KLC3, KLF1, KRT1, LGALS3, LNX2, LRRC2, LRRC75A, LRRC8A, LYL1, MAF1, MAMLD1, MAN1A2, MAP2K2, MAP2K3, MAP2K7, MAP4K5, MARK3, MBNL3, MBOAT2, MCOLN1, MED25, MFSD2B, MICAL2, MIMS2, MINPP1, MKRN1, MMP24OS, MOB1B, MORC3, MOSPD1, MPP1, MRC2, MXD4, MXI1, MYL4, NAP1L4, NCOA4, NEDD4L, NEIL3, NEK1, NFIX, NME4, NPRL3, NRIP3, NRXN3, NT5M, NTAN1, NUDT4, OAZ1, ODAD4, ODC1, OPA1, OPTN, OR2W3, OSBP2, OST4, PA2G4, PAGE2B, PAQR9, PBX1, PCBP2, PCDH1, PCGF5, PCMTD1, PDHX, PDZK1IP1, PHF7, PHLPP2, PHOSPHO1, PIGC, PIM1, PINK1, PIP4K2A, PITHD1, PKD1L3, PLEK2, PLSCR4, PLVAP, PNP, PNPLA2, POC1B, POLL, POLR1D, PPDPF, PPM1A, PPP2R5B, PPP6R1, PRDX2, PRDX5, PRDX6, PSME4, PSMF1, PTMS, PTPRA, PTPRF, QSOX2, R3HDM4, RAB11B, RAB2B, RAB3IL1, RAD23A, RANBP10, RAP1GAP, RBM38, RBX1, RCCD1, RCL1, RETREG2, RGCC, RGS10, RHAG, RHBDD1, RHCE, RILP, RIOK3, RMND5A, RNF10, RNF11, RNF123, RNF14, RNF187, RNF5, RPIA, RPL21, RPS12, RSU1, RUNDC3A, SACK1A, SEC14L3, SEC14L4, SELENBP1, SELENOK, SERF2, SESN3, SFRP2, SGIP1, SH3GL1, SHARPIN, SHISA4, SHISA7, SIAH2, SLC14A1, SLC1A5, SLC25A37, SLC25A39, SLC2A1, SLC38A5, SLC44A4, SLC48A1, SLC4A1, SLC6A19, SLC6A8, SLC6A9, SLC7A5, SLFN14, SMIM1, SMIM24, SMIM5, SMOX, SNCA, SORBS1, SOX6, SPECC1, SPMAP2L, SPTA1, SPTB, SRRD, ST13, ST3GAL1, ST6GALNAC4, STIL, STK11, STMP1, STRADB, STRN3, SUCO, SWT1, TAL1, TANGO2, TBC1D17, TBC1D22B, TBC1D25, TBC1D31, TBCEL, TBPL1, TCEANC, TCF3, TENT5C, TERF2IP, TESC, TFDP1, TFR2, TFRC, TGM2, THEM5, TLCD4, TLN2, TMCC2, TMEM158, TMEM183A, TMEM63B, TMEM86B, TMOD1, TMPRSS9, TNS1, TPGS2, TPM1, TRAK2, TRIM10, TRIM58, TSPAN5, TUBB4B, TXNDC16, UBA52, UBAC1, UBALD1, UBALD2, UBAP2, UBB, UBE2E3, UBE2M, UBE2O, UBL7, UBQLN1, UBXN6, UROD, USP12, VCF1, VCF2, VPS28, VRK1, VTI1B, VWCE, WASF2, WBP2, WDR45, WDTC1, WIPI2, WNK1, XK, XPO7, YBX1, YBX3, YIPF6, YOD1, YPEL3, YPEL4, YY1AP1, ZDHHC2, ZER1, ZMAT2, ZNF79

Column: Table1.xlsx-S1c_WGCNA_Yellow_Module-Gene
Genes (193): ACOT7, ANLN, ARHGAP11A, ASPM, ATAD2, ATAD5, AURKA, AURKB, BIRC5, BRCA2, BRIP1, BUB1, BUB1B, CCNA2, CCNB1, CCNB2, CCNE1, CCNE2, CCNF, CDC20, CDC25A, CDC45, CDC6, CDCA2, CDCA3, CDCA5, CDCA8, CDK1, CDKN3, CDT1, CENPA, CENPE, CENPF, CENPI, CENPM, CENPN, CENPU, CENPW, CEP55, CHAF1A, CHEK1, CIP2A, CIT, CKAP2L, CKS1B, CKS2, CLSPN, DEPDC1, DEPDC1B, DIAPH3, DLGAP5, DNA2, DSCC1, DTL, DUT, E2F7, E2F8, ESCO2, ESPL1, EXO1, EZH2, FANCI, FBXO5, FEN1, FOXM1, GINS1, GINS2, GTSE1, H1-2, H1-3, H1-4, H1-5, H2AC11, H2AC12, H2AC13, H2AC14, H2AC16, H2AC21, H2AC4, H2AC8, H2AX, H2BC11, H2BC12, H2BC13, H2BC14, H2BC15, H2BC17, H2BC18, H2BC3, H2BC5, H2BC9, H3C1, H3C10, H3C11, H3C12, H3C13, H3C2, H3C3, H3C7, H3C8, H4C1, H4C12, H4C13, H4C2, H4C3, H4C4, H4C5, H4C6, H4C8, H4C9, HASPIN, HELLS, HJURP, HMGB3, HMGN2, HMMR, KIF11, KIF14, KIF15, KIF18A, KIF18B, KIF20A, KIF23, KIF2C, KIF4A, KIFC1, KNL1, KPNA2, MAD2L1, MCM10, MCM2, MCM4, MCM6, MELK, MKI67, MND1, MYB, MYBL2, NCAPG, NCAPG2, NCAPH, NDC80, NEK2, NET1, NOSTRIN, NUF2, ORC1, ORC6, PARPBP, PBK, PCLAF, PCNA, PLK1, PLK4, POLQ, PRR11, PTTG1, RACGAP1, RAD51, RAD51AP1, RRM2, SACK1D, SGO2, SHCBP1, SKA1, SKA2, SKA3, SLC27A2, SMC2, SPAG5, SPC24, SPC25, STMN1, TCF19, TICRR, TIMELESS, TK1, TOP2A, TPX2, TRIP13, TROAP, TTK, TYMS, UBE2C, UBE2S, UBE2T, WDHD1, WDR62, WDR76, XRCC2, ZNF367, ZWILCH, ZWINT

Column: Table1.xlsx-S1d_WGCNA_Purple_Module-Gene
Genes (25): CCNH, CCNL1, CCNT2, CHTOP, CLK1, CLN5, ECH1, HERC3, HERC4, INTS6, KANSL1L, MCM9, N4BP2L2, PCF11, PHIP, PNISR, PTAR1, R3HCC1L, RASA1, RBM39, SLC35F5, ZFC3H1, ZNF207, ZNF397, ZNF638

Column: Table1.xlsx-S2_WGCNA_PERSEVERE_Trait_Corr-Gene
Genes (258): ABCB10, ADGRE3, AGO3, ANKRD44, ANLN, AOAH, AOC2, APBB3, ARAP3, ARFIP1, ARHGAP25, ARHGEF40, ARL4A, ARMC2, ARPC5L, ARRDC3, ATAD2, ATF4, ATG16L2, ATG4A, ATG4D, ATP6V1F, AURKA, BICD2, BOD1L1, C12orf76, C16orf54, C9orf72, CABLES2, CALB1, CAMK2G, CASP8, CBFA2T3, CBX7, CCDC30, CCM2, CD300LB, CD46, CDC27, CDK2, CEACAM8, CEP19, CEP63, CEP85L, CFAP92, CFH, CLEC7A, CMTM2, CPEB2, CPPED1, CPQ, CREB1, CRISPLD2, CRLF3, CTSS, CYB5R3, CYRIA, DAP, DAPK2, DDA1, DDX17, DECR1, DEF8, DMXL2, DNAJB11, DNMT3B, DOT1L, DPEP2, DPEP3, DYRK3, E2F2, E2F4, EEPD1, EIF5A, ENPP4, EPS15L1, ETFA, F2RL2, FAH, FBXL20, FCGRT, FCN1, FGL2, FOSL1, FOXN3, FRY, GLIPR1, GPI, GYPA, GYPE, GYS1, HACD4, HAL, HBEGF, HDGF, HFE, HNRNPAB, HNRNPM, HSD17B11, HSD17B12, HSPA2, HSPBAP1, IL16, ILF2, INHBA, INPP4A, IRAG2, ITM2B, JADE1, JAML, JMJD1C, KCNB1, KCNH3, KCNQ1, KIAA0319, KIF13A, KIF14, KRR1, KRT23, LCN2, LIMD2, LRRC4, LTF, MACO1, MANBA, MAP2K4, MAP3K2, MAPK13, MAPK1IP1L, MCC, MEMO1, MICALL2, MMP24, MSL2, MYCL, MYH11, MYO5A, NBPF26, NDE1, NHS, NHSL2, NKG7, NLRP1, NOTCH2, NTAN1, NUAK2, NUP214, NUP54, OGA, OGFRL1, OLFM4, OSBPL8, PA2G4, PAK1, PARP8, PDLIM2, PECAM1, PHACTR4, PIGG, PIGX, PILRA, PIM1, PIMREG, PLXDC2, PPM1F, PPP2R3A, PPT1, PPTC7, PSMD11, PSMD14, PSMD2, PSMD3, PTPN7, PWWP2A, RAB11FIP1, RAB11FIP4, RANBP17, RASSF3, RBL2, RCBTB2, RCN3, RELCH, RETN, RGS2, RHAG, RIPOR3, RNASET2, RNF130, RNF166, RNF169, RNF5, RPGRIP1, RRM2B, RSBN1L, RTL5, RUNDC1, SCRT2, SENP6, SFXN1, SH2D3C, SKA3, SLC19A1, SLC24A4, SLC25A51, SLC43A2, SLC7A5, SLCO4A1, SPECC1L, SPOP, SPOPL, SRPK2, ST3GAL6, ST8SIA4, TARS1, TASL, TBC1D22A, TBC1D22B, TCP1, TDG, TEX261, TFDP1, TFDP2, TFRC, THBS1, TLN2, TLR10, TLR6, TMEM121B, TMEM154, TMOD2, TNFRSF9, TNFSF14, TNRC6B, TRAF7, TRIM8, TUBB4B, UBE2S, UBQLN1, UNC119, UNKL, UROD, USP14, VAV3, WIPF1, XPC, XRRA1, YAF2, ZBTB18, ZBTB37, ZCWPW1, ZDHHC18, ZFP36L1, ZNF217, ZNF33A, ZNF516, ZNF652, ZNF674, ZNRF1

Column: Table1.xlsx-S3_WGCNA_Trait_Corr_UpReg-Pink_9
Genes (9): ENPP4, GPI, GYS1, LCN2, LTF, NKG7, OLFM4, RETN, SFXN1

Column: Table1.xlsx-S3_WGCNA_Trait_Corr_UpReg-Yellow_6
Genes (6): ANLN, ATAD2, AURKA, KIF14, SKA3, UBE2S

Column: Table1.xlsx-S3_WGCNA_Trait_Corr_UpReg-Brown_24
Genes (24): ABCB10, ARL4A, CDC27, CYB5R3, DAP, DYRK3, E2F2, E2F4, GYPA, GYPE, HDGF, NTAN1, PA2G4, PIM1, RHAG, RNF5, SLC7A5, TBC1D22B, TFDP1, TFRC, TLN2, TUBB4B, UBQLN1, UROD

Column: Table1.xlsx-S4b_DESeq_pAdj_0_001-Gene_Symbol
Genes (790): ABCA2, ABCB10, ABCC4, ABHD3, ACKR1, ADAM8, ADGRE3, ADIPOR1, AGO3, AHCTF1, AHSP, AIRE, AKAP7, AKNA, AKT1S1, AKT2, ALAD, ALDH4A1, ANKH, ANKRD17, ANKRD44, ANLN, ANP32B, ANP32E, ANPEP, AOAH, AOC2, AP2A1, AP2M1, AP2S1, APBB3, APLF, AQP1, ARAP3, ARFIP1, ARHGAP23, ARHGAP25, ARHGDIA, ARHGEF10L, ARHGEF12, ARHGEF40, ARIH2, ARL4A, ARMC2, ARMCX6, ARMH1, ARPC5L, ARRDC3, ASCC2, ATAD2, ATAD3A, ATAD5, ATF4, ATG16L2, ATG4A, ATG4D, ATP1B2, ATP1B3, ATP5F1B, ATP5PD, ATP6V1F, AUNIP, AUP1, AURKA, B4GALT3, BABAM1, BAG6, BARD1, BAZ2B, BBOF1, BCAM, BCL7B, BICD2, BID, BNIP3L, BOD1L1, BPI, BRCA2, BRIP1, BSG, BTBD3, BTF3, BTNL8, BUB1B, C12orf76, C14orf119, C16orf54, C21orf58, C3, C3orf62, C5AR2, C9orf72, C9orf78, CA2, CA8, CABLES2, CALB1, CALR, CAMK2G, CARM1, CASP7, CASP8, CASS4, CBFA2T3, CBX7, CCAR1, CCDC124, CCDC15, CCDC30, CCDC34, CCM2, CCNA2, CCNB1, CCNB2, CCNF, CD300LB, CD46, CD86, CDC20, CDC25C, CDC27, CDC34, CDC42BPA, CDH1, CDK16, CDK19, CDK2, CDK5R1, CDKN3, CDT1, CDYL, CEACAM8, CEBPE, CENPE, CENPF, CENPI, CENPU, CENPW, CEP19, CEP43, CEP57L1, CEP63, CEP85L, CFAP92, CFD, CHAF1A, CHCHD7, CIT, CIZ1, CKAP2, CKAP2L, CLEC16A, CLEC4A, CLEC7A, CLINT1, CLPB, CLPP, CLSPN, CMAS, CMTM2, CNTLN, COL17A1, COL18A1, COX6B1, COX7A2L, CPEB2, CPPED1, CPQ, CR1L, CREB1, CRISPLD2, CRLF3, CSPP1, CTSB, CTSE, CTSS, CX3CR1, CXCL8, CXCR2, CYB5R3, CYRIA, DAP, DAPK2, DBF4, DCAF11, DCAF6, DDA1, DDB1, DDX17, DDX21, DECR1, DEF8, DGLUCY, DHCR7, DHRS12, DIAPH3, DLGAP5, DMC1, DMTN, DMXL2, DNA2, DNAJB11, DNAJB2, DNAJC6, DNMT3B, DOT1L, DPEP2, DPEP3, DPM2, DTL, DYNLT5, DYRK3, E2F2, E2F4, E2F8, EBI3, ECSIT, ECT2, EEPD1, EGLN1, EGR1, EIF1, EIF2S1, EIF3B, EIF4G1, EIF5A, ELAPOR1, ELK1, ELOB, ELOF1, ELOVL6, EMC3, EMD, EMID1, ENO1, ENPP4, EPB42, EPHB1, EPS15L1, ERAL1, ERG, ERICH1, ESPL1, ESPN, ETFA, EZH2, F2RL2, FAH, FAM117A, FAXDC2, FBXL20, FBXO9, FCGRT, FCN1, FDFT1, FECH, FGD3, FGL2, FHDC1, FIP1L1, FIS1, FKBP8, FLACC1, FLT1, FOXM1, FOXN3, FOXO4, FRAT1, FRMD4A, FRY, FSTL4, FTL, FZR1, GABPB1, GALNT5, GAS2L3, GATA1, GFI1, GIT2, GLI1, GLIPR1, GNA12, GNAL, GPAT3, GPI, GPX1, GSE1, GSPT1, GTSE1, GUCD1, GUK1, GYPA, GYPB, GYPC, GYPE, GYS1, H2AX, H2BC15, H2BC17, H3C2, HACD4, HAGH, HAL, HAUS6, HAX1, HBEGF, HBM, HCFC1, HDAC6, HDGF, HDLBP, HECTD3, HECTD4, HEMGN, HFE, HK1, HMBS, HMGA1, HMGB3, HMMR, HNRNPAB, HNRNPF, HNRNPM, HORMAD1, HPRT1, HPS1, HSD17B11, HSD17B12, HSF1, HSPBAP1, HYAL3, HYOU1, ICAM3, IDS, IFIT1B, IGF2, IL16, IL40, IL6R, ILF2, INKA2, INPP4A, INTS8, IQGAP2, IRAG2, ITLN1, ITM2B, JADE1, JAML, JMJD1C, KANK2, KCNH2, KCNH3, KCNQ1, KEL, KIAA0319, KIAA1586, KIF11, KIF13A, KIF14, KIF15, KIF18A, KIF18B, KIF20A, KIF23, KIF2C, KIF4A, KIFC1, KLF1, KLHL21, KLHL24, KNL1, KPNA2, KRR1, KRT23, KY, LARP1, LARP1B, LCN2, LGALS2, LGR4, LILRA2, LIMD2, LMNB2, LPAR2, LRRC4, LRRC75A, LTF, LYL1, MACO1, MAD2L1, MAF1, MANBA, MAP2K4, MAP3K2, MAPK13, MAPK1IP1L, MBNL3, MBP, MCC, MCM10, MCM4, MCOLN1, MCUR1, MELK, MEMO1, MFSD2B, MICALL2, MIDEAS, MINDY1, MINDY4B, MINPP1, MKI67, MLC1, MME, MMP24, MOSPD1, MOSPD3, MPO, MPPE1, MPZL1, MRC2, MROH1, MRPS15, MRPS7, MSL2, MT-ND1, MUC1, MXD4, MYBL2, MYCL, MYH11, MYL4, MYO1B, MYO5A, NAP1L4, NBPF26, NCAPG, NCAPH, NDE1, NDUFA3, NDUFB9, NEIL3, NEK1, NELFE, NET1, NFAM1, NFIX, NFYA, NHS, NHSL2, NKG7, NLRP1, NME4, NOTCH2, NPRL3, NRCAM, NSD2, NT5M, NTAN1, NUAK2, NUCB1, NUP214, NUP54, OAZ1, ODAD4, OGA, OGFRL1, OLFM4, OPA1, OPTN, OSBPL8, OSGIN2, OST4, P4HB, PA2G4, PAK1, PANX2, PARP8, PARPBP, PCGF5, PCNT, PDE4D, PDHA1, PDHX, PDK3, PDLIM2, PECAM1, PHACTR4, PHF7, PHLPP2, PHOSPHO1, PIGG, PIGX, PIH1D1, PILRA, PIM1, PITRM1, PLCG2, PLEKHM3, PLIN2, PLSCR4, PLVAP, PLXDC2, PLXNA2, PNKD, PNP, PNPLA2, POLE2, POLL, POLQ, POLR1D, PPCDC, PPDPF, PPL, PPM1F, PPP2R3A, PPP2R5B, PPT1, PPTC7, PRDX2, PRDX6, PRMT2IP, PROSER1, PRTN3, PSD4, PSMB2, PSMB6, PSMC4, PSMC5, PSMD1, PSMD11, PSMD12, PSMD14, PSMD2, PSMD3, PSMD8, PSMF1, PTMS, PTPN7, PTPRA, PTTG1, PWWP2A, R3HDM1, RAB11B, RAB11FIP1, RAB11FIP4, RAB2B, RAB3IL1, RACGAP1, RAD18, RAD23A, RAF1, RANBP10, RANBP17, RARS1, RASSF3, RBBP8, RBL1, RBL2, RBM38, RBP7, RC3H1, RCBTB2, RCCD1, RCL1, RCN3, RELCH, REM2, REPS2, RETN, RGS10, RGS14, RGS2, RHAG, RHBDD1, RHEB, RILP, RIPOR3, RNASET2, RNF11, RNF123, RNF130, RNF166, RNF169, RNF187, RNF216, RNF5, RPGRIP1, RPH3A, RPIA, RPS12, RRM2B, RSBN1L, RSU1, RTL5, RUNDC1, RUNDC3A, RWDD1, SACK1D, SCD, SCRT2, SDC4, SEC14L4, SEC61A1, SENP6, SERF2, SETD3, SFXN1, SGK1, SH2D3C, SH3GL1, SHARPIN, SHISA7, SKA1, SKA3, SLC11A2, SLC19A1, SLC1A5, SLC24A4, SLC25A39, SLC25A51, SLC2A1, SLC2A5, SLC38A5, SLC43A1, SLC43A2, SLC45A4, SLC48A1, SLC4A1, SLC6A8, SLC6A9, SLC7A1, SLC7A5, SLCO3A1, SLCO4A1, SMC4, SMIM1, SMOX, SNRNP25, SNX9, SORBS1, SOX6, SPAG5, SPAG9, SPATA1, SPECC1, SPECC1L, SPIN4, SPINT1, SPMAP2L, SPOP, SPOPL, SPTA1, SPTB, SRPK2, ST3GAL6, ST6GALNAC2, ST6GALNAC4, ST8SIA4, STAR, STARD10, STEAP3, STIL, STK11, STK4, STMP1, STOML2, STRAP, STRIP2, STRN3, SULF2, SUMO3, SURF4, TACC1, TAL1, TANGO2, TARS1, TASL, TBC1D22A, TBC1D22B, TBC1D25, TBC1D31, TBCEL, TCF19, TCHP, TCP1, TDG, TDP2, TEDDM1, TESC, TEX261, TFDP1, TFDP2, TFEB, TFPI, TFR2, TFRC, TG, TGFA, TGM2, THBS1, TLN2, TLR10, TLR6, TMCC2, TMEM121B, TMEM154, TMEM158, TMEM272, TMEM63B, TMEM71, TMOD1, TMOD2, TMX4, TNFRSF9, TNFSF14, TNRC6B, TNS1, TOP2A, TPGS2, TPI1, TPT1, TPX2, TRAF7, TRAK2, TRIM8, TRIP13, TROAP, TRPV5, TSPAN17, TUBB, TUBB4B, TUBG1, UBA52, UBAC1, UBALD1, UBAP2, UBE2E3, UBE2M, UBE2O, UBE2S, UBL7, UBN1, UBQLN1, UBXN6, UGCG, UNC119, UNKL, UQCRFS1, UROD, USP12, USP14, VAV3, VCF1, VCF2, VKORC1L1, VRK1, WBP2, WDHD1, WIPF1, WLS, XPC, XPO7, XRRA1, YAF2, YARS1, YBX1, YBX3, YIPF2, YPEL4, YY1AP1, ZBTB18, ZBTB37, ZCWPW1, ZDHHC18, ZNF18, ZNF217, ZNF219, ZNF33A, ZNF429, ZNF451, ZNF516, ZNF586, ZNF652, ZNF674, ZNF780A, ZNRF1, ZWILCH, ZWINT

Column: Table1.xlsx-S4c_DESeq_pAdj_0_001_L2FC_1-Gene_Symbol
Genes (224): ABCB10, ACKR1, ADGRE3, ADIPOR1, AHSP, AIRE, ANLN, AQP1, ARHGAP23, ARHGEF10L, ARHGEF40, ARL4A, ASCC2, ATP1B2, AUNIP, AURKA, BBOF1, BCAM, BNIP3L, BPI, BSG, BUB1B, C3, CA2, CA8, CCNB1, CCNB2, CDC20, CDC25C, CDC34, CDH1, CDT1, CEACAM8, CEBPE, CENPF, CENPI, CENPW, CFAP92, CFD, CIT, CKAP2L, CLSPN, CMTM2, COL17A1, CR1L, CRISPLD2, CTSE, CXCL8, DAPK2, DIAPH3, DLGAP5, DMC1, DMTN, DNAJC6, DNMT3B, DPEP2, DPEP3, DPM2, DTL, DYNLT5, DYRK3, E2F2, E2F8, EBI3, ELAPOR1, EMID1, ENPP4, EPB42, EPHB1, ERG, ESPL1, ESPN, FECH, FHDC1, FKBP8, FOXM1, FRMD4A, FSTL4, GALNT5, GATA1, GPI, GSPT1, GTSE1, GUK1, GYPA, GYPB, GYPC, GYPE, H2BC17, H3C2, HAGH, HBEGF, HBM, HDGF, HEMGN, HFE, HMBS, HMGB3, HMMR, IFIT1B, IGF2, IL40, ITLN1, KANK2, KCNH2, KCNH3, KEL, KIAA0319, KIF14, KIF15, KIF18A, KIF18B, KIF20A, KIF4A, KIFC1, KLF1, KNL1, KRT23, KY, LCN2, LGALS2, LGR4, LTF, MCM10, MELK, MFSD2B, MICALL2, MINDY4B, MKI67, MLC1, MME, MPO, MRC2, MUC1, MYBL2, MYCL, MYL4, MYO1B, NCAPH, NFIX, NHS, NHSL2, NKG7, NME4, NPRL3, NRCAM, NT5M, ODAD4, OLFM4, PANX2, PHOSPHO1, PIM1, PLSCR4, PLVAP, PPDPF, PPP2R5B, PRDX2, PRTN3, PSMF1, PTMS, PTTG1, RAB3IL1, RAD23A, RANBP17, RBM38, RCCD1, RETN, RHAG, RPGRIP1, RPH3A, RUNDC3A, SACK1D, SCRT2, SDC4, SEC14L4, SHARPIN, SHISA7, SKA1, SKA3, SLC1A5, SLC25A39, SLC2A5, SLC38A5, SLC4A1, SLC6A8, SLC6A9, SLC7A5, SLCO4A1, SMIM1, SMOX, SOX6, SPAG5, SPECC1, SPMAP2L, SPTA1, SPTB, ST6GALNAC4, STEAP3, STIL, STRIP2, TAL1, TESC, TFR2, TFRC, TGM2, THBS1, TLN2, TMCC2, TMEM158, TMEM63B, TMOD1, TNFRSF9, TNS1, TOP2A, TPX2, TRIP13, TROAP, TRPV5, UBA52, UBXN6, YBX1, YBX3, YPEL4, ZWINT

Column: Table1.xlsx-S5_IPA_TF_Analysis-Upstream_Regulator
Genes (228): ALX1, ALX4, ARID1A, ASCC1, ASCL5, ATF4, ATF6, BARX1, BARX2, BCL11A, BRD1, BTG2, CCND1, CDKN2D, CDX1, CDX2, CEBPA, CEBPB, CEBPD, CEBPE, CEBPZ, CITED1, CITED2, CLOCK, COPS5, CREB1, CREBBP, CTCF, CTNNB1, CUX1, DDX20, DEK, DLX4, E2F1, E2F2, E2F3, E2F4, E2F7, EAF2, ECSIT, EGR1, EGR2, EGR3, EP300, ERF, ERG, ETV5, EVX2, FOS, FOSL1, FOXA2, FOXC2, FOXF1, FOXI1, FOXM1, FOXO1, FOXO3, FOXO6, GATA1, GATA2, GATA3, GATA4, GATAD2B, GLI1, GLIS3, GON4L, GPBP1, GTF3A, HDAC2, HDAC3, HDAC5, HIC1, HIF1A, HIRA, HLX, HMG20A, HMGA1, HOXA10, HOXA3, HOXA7, HOXC5, HOXD10, HOXD12, HOXD3, HOXD9, HTT, ID1, IFI16, IKZF1, ISL2, JUN, JUNB, JUND, KLF1, KLF13, KLF2, KLF4, KLF5, LCOR, LDB1, LEF1, LMO2, LYL1, MAFB, MAFG, MAML1, MAX, MED1, MED6, MEOX2, MITF, MIXL1, MRTFA, MRTFB, MTA2, MTDH, MXD1, MXI1, MYB, MYBL2, MYC, MYF6, MYOD1, MYOG, NCOA2, NCOA4, NCOR1, NCOR2, NFE2, NFE2L2, NFIX, NFKBIA, NFKBIZ, NFYA, NFYB, NFYC, NKX2-1, NKX2-3, NKX3-1, NOTCH1, NPM1, NSD2, NUPR1, PDLIM1, PHB1, PLAG1, POU2F2, PPRC1, PRDM2, PSMD10, PTTG1, RB1, RBBP7, RBCK1, RBL1, RELA, RELB, RRP1B, RUNX1, RUNX2, SIAH2, SIX1, SKI, SMAD4, SMAD5, SMAD6, SMAD7, SMARCA4, SMARCA5, SMARCB1, SMARCE1, SNAI1, SNAI3, SOX17, SP1, SPI1, SPZ1, SRF, SSBP2, SSBP3, STAT3, STAT5A, STAT6, TAF4, TAF9, TAL1, TBX2, TBX21, TBX3, TCF3, TCF4, TCF7, TCL1A, TDRD3, TFAP2A, TFAP2B, TFAP2C, TFDP1, TFEB, TLX1, TOX, TP53, TP63, TP73, TRIM28, TRIP13, TRPS1, TWIST1, URI1, UXT, VAV2, VDR, WDR5, WWC1, YAP1, YBX1, YY1, ZBED6, ZBTB17, ZBTB33, ZEB2, ZFP36, ZNF300, ZNF367, ZNF507, ZNF521, ZNF580, ZSCAN20
